Paper: PMC10825208
Source: Rummagene, which extracts columns of genes from supplementary tables. Genes are given as human symbols even where the study used another organism, and not in the table's order.

Column: 41598_2024_Article_52777.nxml-Table_2-Gene; 41598_2024_52777_MOESM1_ESM.docx-1-Gene
Genes (19): ACADSB, CUBN, DCC, GJB2, KAT6A, MCCC2, MOCOS, PRKN, PRNP, PYGM, RIPK1, SCN9A, SLC3A1, SLCO1B1, SRD5A2, TACR3, TCF4, TSLIG3C, ZGRF1

Column: 41598_2024_52777_MOESM1_ESM.docx-0-Gene
Genes (18): ACADSB, CUBN, DCC, GJB2, KAT6A, MCCC2, MOCOS, PRKN, PRNP, PYGM, RIPK1, SCN9A, SLC3A1, SLCO1B1, SRD5A2, TACR3, TSLIG3C, ZGRF1
